Paper: PMC11474277
Source: Rummagene, which extracts columns of genes from supplementary tables. Genes are given as human symbols even where the study used another organism, and not in the table's order.

Column: v1.xml-TABLE_1-Gene
Genes (6): MT-CO1 MT-CO3 MT-CYB MT-ND1 MT-ND5 MT-ND6

Column: v1.xml-TABLE_2-Gene
Genes (11): MT-ATP6 MT-ATP8 MT-CO2 MT-CO3 MT-CYB MT-ND1 MT-ND2 MT-ND3 MT-ND4 MT-ND5 MT-ND6
